Gene lists read by software from the paper's tables and supplementary files (Rummagene). Names were converted to human gene symbols, whatever the organism studied; row order is not kept.

Genes (442): ANTXR2 NDUFB1 SLC43A2 RTL3 DES TRIR ADORA1 SNRPG PPP1CB PKD1L3 ITGA3 SNAPC1 B3GNT7 WDR89 RAP2A SLC26A9 CYBA WNT2B MICAL2 CHODL LMO4 SMAD7 CD151 CCND2 PXN TMC4 SLC9A9 DPP4 ITGB1 MACROD2 ATP6V1F LSM2 SLC38A8 GEMIN6 HKDC1 PCDHGA11 CDH5 ZFP42 PPBP WNT7A CMTM1 VAV2 FLRT3 AFMID NPY4R2 FOLR2 NKX2-1 NLRP12 PDE2A EEF1AKMT4 ADGRD1 C2orf42 GLDN SOX17 TFR2 ITIH3 EMCN MED12L ERH PIEZO1 SFTA2 THBS1 ZNF655 PCDHA11 PGAP6 LRRN4 HTRA2 CRYGS STMP1 NR0B2 CIART PRDX2 SUSD1 SLC46A3 PDGFRA RALGAPA2 SBK3 PCDHGB6 ROBO4 ARC ADH7 OPRL1 RNF180 CEBPB CCL2 APOH PTP4A3 FLNC ACVRL1 SMPD1 FSTL3 CLIC3 HSD3B2 OTX1 PCDHGA12 FUNDC1 KLHL13 ANXA6 TMEM92 MORN4 ZNF589 NDUFA7 C2orf76 ZNF727 APBB2 RIPOR1 TMEM168 RGS19 ITPR2 SOD3 KCNQ1 ARL14EPL PCARE SERP1 ZNF394 LRRC4 DNASE2 NEDD8 MEDAG CXCL2 HPR SERPIND1 SMIM22 LPL MRAP2 FARSA OR2W3 CRTAC1 AOC3 GCGR MGRN1 PCLAF HOXB5 CPQ IRS4 ANXA11 HSPB9 NOTCH2NLR C21orf91 DLX5 MAP1LC3C NRTN ENPP4 CSRNP1 EPDR1 CHST5 IFT140 CCDC177 GRHL3 FNTB ADAM20 TFPI2 ZNF512 VMA21 ZSCAN1 GGCT JPH1 SLC22A31 CNDP2 C4BPB MRPL42 SLC35F2 LPCAT1 MYL2 RRAGB RTCB CLIC5 TJP3 SACK1D ANK2 HSD17B4 SERPINA5 ZNF718 ZNF385D SLC25A17 MYADM CCDC68 KBTBD7 ZNF331 CACNA2D2 KRT74 UPK3A OSR2 NAV3 MDH1 TMEM125 FCN3 HELLS TENT5B F10 PBDC1 HGF TBC1D1 ERGIC1 LONRF3 EHD1 UGGT2 PECAM1 CD9 BAG4 NOCT C15orf40 ACTA2 CTTNBP2 FLT4 NAPSA IGSF21 AGTR2 ADAMTS16 SDHAF3 MBOAT7 PSMG1 NEK6 PYGB SLFN13 JMJD7 PCDHA4 FNDC3A FOXD1 PCDHA13 RGL3 GAMT CD163L1 SERPINE1 NACC2 SAMD11 PTGIR VWA2 MYZAP MMP19 DLG2 CEP112 RGCC C16orf89 CAVIN3 ESCO2 TNFRSF8 ITPRIPL2 ERLIN2 PCDH19 BMP2 FEZF1 GGTLC1 TMEM217 MME TCF21 HAS2 FABP6 JHY KLHL15 HID1 PCDHGB4 GJA5 TIMM9 LDB2 UQCR11 ADD3 A2M VRK1 UQCR10 C11orf96 CTSD RBBP7 PITX3 MYEOV TNFRSF12A PTX3 PDE1B ZFP36L2 ALPP MYBPH ZNF415 SERTM2 SEMA3B SNX32 APOB ENPP5 TMEM260 MSN ONECUT3 DIPK2A MMP28 CD93 PLAAT1 TRIM58 DCDC2 SIGLEC5 LUZP2 LRRC32 UBB SUSD4 CDKL2 PAPPA HSCB NRG3 ARHGAP40 ITGB6 MAX COMMD3 DLL4 DLX6 CDH24 BCDIN3D CYP2C18 ACSS3 C6orf52 PCDHA12 ELANE ATP13A5 SLC12A4 MUC1 BOLA1 GPIHBP1 SP6 TUSC1 SLC24A3 KCTD1 RAP1GAP CTIF ISM2 C18orf21 CHRDL1 PLA2G5 ATP11A LAIR2 ELMO3 HPRT1 RGS3 CSTA CST3 PKNOX2 LSM7 SLC16A9 TMEM14A AOC1 SGCA FKBPL SNRPC ROS1 DPYSL2 CDK20 GPX3 KTI12 SLC34A2 AGL LRRK2 TIMM8B AMY1B ZSCAN25 ADCY7 ATP5MG TINAGL1 RPS6KA5 CLEC11A ADAMTS17 ZNF578 DNAJC30 TAF11 DLC1 CRIPTO ACOT11 ZNF703 CHEK2 CEP15 PCDH1 FGG UGT2B4 SEMA7A ASH2L WFS1 HSPB7 ALPL TSLP PLEKHA1 TMEM255B GDAP1 SNAI1 WDPCP S100A5 GBP6 CHIA TRIM55 PELI2 C2orf69 DNAJC3 PHF5A TICAM2 LDAH CYP19A1 FHL5 ZNF808 CCDC51 DGKA DUS4L TRIM45 GLYATL2 ELOF1 MPRIP ABCC9 GBP3 ENPP2 BMI1 THYN1 SPRYD4 CLDN5 DRAM2 PTGIS HGD MBNL2 PCDHA3 CD59 KLRG2 ALDH7A1 CD47 IL18R1 H2BC9 ZNF576 CYP2C19 HMGN3 HNF1B ADD1 FOXRED2 TMA7 GOLT1A STXBP1 SLC16A3 CPB2 TRIB1 KCND3 LATS2 PGBDF C12orf56 PKIG RAB43 FGA HAPLN1 PCDH12 EREG CA11 LIPT1 CREB3L3 DUSP22
Column: Table_1.XLSX-Table_S1_1-Table_S1_1_The_prognostic_genes_in_LUSC

Genes (13): PXN PPP1CB FLT4 ITGB1 CCND2 ITGA3 MYL2 VAV2 THBS1 HGF PDGFRA ITGB6 FLNC
Column: Table_1.XLSX-Table_S1_3-Table_S1_3_Focal_adhesion-related_genes_in_KEGG

Genes (422): COL4A2 PODN CYP4B1 GALNT5 PTGER2 FCGR2A OLR1 TMEM119 PTX3 SPRR1A AMIGO2 TIMP2 MOXD1 SPON1 COL6A2 PODNL1 IL7R SLC16A2 COL12A1 CAV1 PRSS23 CSF3R MRC2 BICC1 C16orf89 SLCO2A1 HAS2 C7 TMEM200A THY1 EFEMP2 SRGN FETUB NNMT LOX PXDN SEMA3C DEPP1 UPK1B COL1A1 RCN3 ANTXR2 FHL2 COL3A1 CSPG4 EDNRA ADAMTS2 COL1A2 SLC22A3 CTSE MICAL2 CCL21 SNAI1 AKAP12 PDGFRB C11orf96 FOLR1 CLMP OLFML3 MXRA8 AGTR2 LRRC4 SOX21 OSGIN1 LUM PTPRU COLEC12 EREG TMPRSS11A DDR2 LOXL2 BMP2 HSPG2 GAS1 NKX2-1 AGR3 TNFRSF12A SOST GPC6 VASN AQP9 PDK4 MARCO MRC1 GSTA1 ITGA3 CDC42EP5 SH3TC1 LPL GATA3 COL6A1 CCN2 CYP1B1 CHST11 SELENBP1 SLC34A2 GREM1 ORM1 GASK1B GJA5 ZCCHC24 ITGB6 SLC16A4 ITGBL1 ITGB3 FCER1A APCDD1L SFTPA1 COL8A2 DAPL1 POSTN ZNF385B ADAM8 FSTL3 PRELP LGALS1 LRRK2 CNN1 ABCC5 FGFBP1 ARSI AGER FN1 SFTPB C4BPA CP ANGPTL2 SPRR3 TNFAIP6 FLNC GEM COL16A1 MYL9 HEPH P4HA3 COL5A1 TINAGL1 SFTPA2 CD248 AKR1C2 WFDC2 THBS1 ENPP2 COL5A2 GFPT2 IFITM2 MMP10 CD163 OLFML2B FGG SPARC BHLHE41 COL8A1 CYP4F3 SHROOM4 ZBTB7C TREM1 TFPI2 CSF1R MAMDC2 KRT13 SLIT3 GBP6 HP RNASE1 HMCN1 LAMP5 ANXA6 CLDN18 DLC1 CALD1 GPX2 F13A1 MMP19 GJB6 MMP7 AQP1 LTF FPR3 FOLR2 NDNF MFAP4 FMOD TSPAN2 COL15A1 MT1M LRRC17 CILP ADH7 ALDH3A1 KIT SFTPD PMEPA1 NT5E CRIP2 SERPINE1 MRGPRF FILIP1L GAST PIGR ANTXR1 ALPL CREB3L1 NTRK2 AOC3 HLA-DRB5 AKR1C1 FSTL1 PTGS1 PGC VCAN MYADM AEBP1 ITGA5 TIMP3 COL6A3 COL14A1 DMRT2 ADGRF5 CRTAC1 NAPSA SLC22A31 TNFRSF10D SSC5D SLC39A8 CD93 CCDC8 SOX2 MT2A ETS1 ADAM19 ISLR RHOBTB2 SERPING1 MRAP2 TCIM ACSL5 SERPINA1 MMP1 TPM2 PDZRN3 COL10A1 FBXO2 AREG CEMIP PRSS2 CDH5 SULF1 PEBP4 RCAN2 SFTA2 CXCL2 SUSD2 SCARF2 ZNF521 LRRC32 FAP NUAK1 G0S2 GLT8D2 LAMC2 PRRX1 FNDC1 CFH UGT1A7 LTBP2 SORCS2 ASPN CYP24A1 EMILIN1 ACTA2 FPR1 ADAM23 CCL13 MMP9 MLPH SPON2 TAGLN PALM2AKAP2 MSR1 COL5A3 GPR176 ROS1 PODXL PDZD2 BTBD19 SFRP2 CCL18 DRAM1 TGFBI MT1E DMBT1 AQP4 MMP28 PDGFC DPYD ADAMTS16 PARM1 COL11A1 JCAD CST6 LAMA4 GPR15LG NRGN DACT1 MMP2 GPRC5A GSTM3 CYP4F11 FIBIN CHI3L1 FCGR3A CPXM1 MCAM C1QTNF1 ENG PLAU ERRFI1 AXL CRLF1 CXCL5 FLRT3 CCN1 NTS COMP SLCO2B1 PTGIS SPRR1B EFEMP1 EVA1A PMP22 PTGS2 ABCA3 ITGA11 AKR1B10 LMOD1 COL4A1 ADGRA2 MMP13 ALOX5 CRISPLD2 MUC1 CAMK2N1 ISM1 FHOD3 RRAD DYSF CDH11 TGM2 TNC VCAM1 SFRP4 PCOLCE VGLL3 VIM ACTG2 INHBA MEDAG CCDC80 HEG1 SPRR2D ICAM1 GRHL3 PITX1 CILP2 CD300E FOXE1 DCN ENC1 SPRR2E CYBB PAPSS2 NID2 PLN A2M MXRA5 SEMA5A ADAMTS12 MSRB3 GAS7 PTAFR FOXA2 KRT7 TSHZ3 VSIG4 SCGB3A2 TNS3 TGFBR2 CCL2 LRRC15 CPM VSTM4 GXYLT2 MCEMP1 AKR1C3 ANPEP FBN1 SYNPO PDGFRA RFLNA FAM20A ELN FBLN2 FBLN5 SFTPC FBXL7 CCR1 FGFBP2 DCHS1 ALOX5AP SPRR2A THBS2 VSTM2L DAB2 HGF BGN RARRES2 SNCG OLFML1 KANK4 C3 LAMA2
Column: Table_3.XLSX-Table_S3_1-Table_S3_1_DEGs_in_two_groups_of_LUSC

Paper: PMC10800788
